Paper: PMC4154351
Gene lists read by software from the paper's tables and supplementary files (Rummagene). Names were converted to human gene symbols, whatever the organism studied; row order is not kept.

Column: NIHMS616557-supplement-06.xlsx-Sheet1-Gene
Genes (139): A2M, A2ML1, ACSM4, ADIPOR2, AEBP2, AICDA, AKAP3, ANO2, APOBEC1, APOLD1, ARHGDIB, ATF7IP, B4GALNT3, BCL2L14, BORCS5, C12orf60, C1RL, C1S, C3AR1, CACNA1C, CACNA2D4, CCDC77, CCND2, CD163, CD163L1, CD4, CD69, CD9, CDKN1B, CHD4, CLEC12A, CLEC2A, CLEC2B, CLEC4A, CLEC4D, CLEC6A, CLEC7A, CLEC9A, CLSTN3, COPS7A, CRACR2A, CREBL2, DCP1B, DDX47, DERA, DPPA3, DUSP16, DYRK4, EMP1, ENO2, EPS8, ERC1, ERP27, ETV6, FAM234B, FAM90A1, FBXL14, FGF23, FGF6, FKBP4, FOXM1, GALNT8, GOLT1B, GPR19, GPRC5A, GRIN2B, GUCY2C, GYS2, H4C16, IQSEC3, ITFG2, KCNA1, KCNA5, KCNJ8, KLRB1, KLRD1, KLRF1, KLRG1, KLRK1, LDHB, LMO3, LPAR5, LRP6, MAGOHB, MANSC1, MFAP5, MGP, MGST1, NCAPD2, NDUFA9, NINJ2, NTF3, OLR1, PARP11, PDE3A, PEX5, PHB2, PHC1, PIK3C2G, PLCZ1, PLEKHA5, PLEKHG6, PRB1, PRB3, PRMT8, PTMS, PTPRO, PYROXD1, PZP, RAD52, RERG, RERGL, RIMKLB, SCNN1A, SLC2A14, SLC2A3, SLC6A13, SLCO1A2, SLCO1B1, SLCO1B3, SLCO1C1, STRAP, STYK1, TAS2R13, TAS2R14, TAS2R7, TAS2R8, TEAD4, TIGAR, TPI1, TSPAN9, TULP3, VAMP1, VWF, WNK1, WNT5B, YBX3, ZNF384, ZNF705A

Column: NIHMS616557-supplement-04.pdf-0-Unnamed_0
Caption: HR-promoting candidates, together with two known mediators of HR, RBBP8/CtIP and TRRAP (Figure 1A; **Table S1**)
Genes (40): ARID5B, ASF1B, ASH1L, ATXN7L3, BPTF, BRDT, CENPV, CHD8, COQ3, EPC1, EZH2, FOXP3, HDAC6, HMGN3, MACROH2A1, MACROH2A2, METTL13, NASP, NPM1, NPM2, NSD3, PDS5B, PHF11, PRDM2, PRMT8, RBBP8, RNF168, SAFB, SIN3B, SLBP, SOX2, SUPT4H1, TADA1, TADA3, TAF6L, TAF9, TRIM16, TRRAP, USP21, USP22
